Paper: PMC3504942
Gene lists read by software from the paper's tables and supplementary files (Rummagene). Names were converted to human gene symbols, whatever the organism studied; row order is not kept.

Column: bjc2012481x1.doc-0-Symbol
Caption: Click here for additional data file
Genes (34): EGFR, IL1B, FGF2, HMOX1, CHST1, SERPINH1, DHFR, RB1, CCNG1, FOS, CLU, MSH2, CCT4, MGMT, HSP90B1, GADD45B, TOP1, DNAJB11, RARA, GADD45A, DNAJB5, MGST1, E2F1, CYP2D6, BRCA1, CHST7, TYMS, ERCC3, GSR, GSTP1, HMOX2, ACAT1, RXRA, TPST1

Column: bjc2012481x1.doc-1-Symbol
Caption: Click here for additional data file
Genes (31): CTPS1, CYP2D6, RXRB, DHFR, GADD45B, AKT1, CLU, DNAJB11, RXRA, HSP90B1, CCT4, BRCA1, FOS, BAG1, ERCC3, TYMS, NFKB2, FGF2, ABL1, ACADSB, E2F1, NFKBIA, CDK2, GSR, ERBB2, HSPH1, TP53, EGR1, SERPINH1, DNAJB5, TOP1
